Source: Rummagene, which extracts columns of genes from supplementary tables. Genes are given as human symbols even where the study used another organism, and not in the table's order.

Genes (2299): AAAS, AACS, AAMP, AAR2, ABCB6, ABCB7, ABCC1, ABCC3, ABCD1, ABCD3, ABCE1, ABCF1, ABCF2, ABRAXAS1, ABRAXAS2, ACACA, ACAD9, ACADM, ACAT2, ACBD3, ACBD5, ACKR3, ACLY, ACO1, ACOT2, ACOT7, ACOT9, ACSL3, ACSL4, ACTB, ACTBL2, ACTC1, ACTL6A, ACTN1, ACTN4, ACTR1A, ACTR2, ACTR3, ADAM10, ADAM12, ADAM17, ADAM9, ADAR, ADCY9, ADD1, ADGRE5, ADGRG1, ADH5, ADK, ADNP, ADPGK, ADRM1, ADSL, ADSS2, AFF1, AFF4, AGL, AGPAT5, AGPS, AGRN, AGTRAP, AHCTF1, AHCY, AHCYL1, AHNAK, AHNAK2, AHSA1, AIFM1, AIFM2, AIMP1, AIMP2, AK2, AK6, AKAP12, AKR1B1, AKR1C2, AKR1C3, AKT2, ALB, ALCAM, ALDH16A1, ALDH18A1, ALDH3A1, ALDH3A2, ALDH3B1, ALDH7A1, ALDH9A1, ALDOA, ALDOC, ALG1, ALG5, AMBRA1, AMFR, AMOT, AMOTL2, AMPD2, ANAPC1, ANAPC2, ANAPC7, ANKFY1, ANKRD13A, ANLN, ANO10, ANO6, ANP32A, ANP32B, ANP32E, ANTXR1, ANXA1, ANXA2, ANXA3, ANXA5, ANXA6, AP1B1, AP1G1, AP1M1, AP2A1, AP2B1, AP2M1, AP2S1, AP3B1, AP3M1, AP3S1, APEH, APEX1, API5, APLP2, APMAP, APOL2, APP, APPL1, AQR, ARAF, ARCN1, ARF3, ARF4, ARF5, ARF6, ARFGAP1, ARFGAP2, ARFGAP3, ARHGAP1, ARHGAP17, ARHGDIA, ARHGEF10, ARHGEF2, ARHGEF40, ARIH1, ARL1, ARL15, ARL2, ARL6IP1, ARL6IP5, ARL8B, ARMC5, ARNT, ARPC1A, ARPC1B, ARPC2, ARPC3, ARPC4, ARPC5, ASCC3, ASNS, ASPH, ASXL1, ASXL2, ATAD3A, ATAD3B, ATG3, ATG9A, ATIC, ATL3, ATP13A1, ATP13A3, ATP1A1, ATP1B1, ATP1B3, ATP2A2, ATP2B1, ATP2B4, ATP2C1, ATP5F1A, ATP5F1B, ATP5F1C, ATP5F1E, ATP5MG, ATP5MJ, ATP5PB, ATP6AP1, ATP6V0A1, ATP6V0A2, ATP6V0D1, ATP6V1A, ATP6V1B2, ATP6V1C1, ATP6V1E1, ATP6V1H, ATP7A, ATP9A, ATRX, ATXN10, ATXN2L, ATXN3, AUP1, AURKA, AURKB, AXL, B4GALT1, BABAM1, BAG1, BAG3, BAG6, BAIAP2L1, BAP1, BARD1, BASP1, BAZ1A, BAZ1B, BCAP31, BCAT1, BCLAF1, BCOR, BEX3, BIRC6, BLMH, BLVRA, BMPR2, BNIP1, BOD1L1, BOP1, BPNT1, BRAP, BRAT1, BRI3BP, BRIX1, BROX, BSG, BST2, BTF3, BUB1, BUB1B, BUB3, BUD23, BYSL, BZW1, BZW2, C11orf98, C1QBP, C5orf15, C5orf22, CAB39, CACYBP, CAD, CAGE1, CALCOCO2, CALD1, CALML5, CALR, CALU, CAMK1D, CAMK2B, CAMK2D, CAND1, CANX, CAP1, CAPG, CAPN1, CAPN2, CAPN7, CAPRIN1, CAPZA1, CAPZA2, CAPZB, CARM1, CARS1, CASC3, CASK, CASP8, CAST, CAT, CAV1, CAVIN1, CAVIN3, CBLB, CBS, CBX1, CBX3, CBX5, CCAR1, CCAR2, CCDC22, CCDC47, CCDC50, CCDC51, CCDC86, CCNA2, CCNB1, CCT2, CCT3, CCT4, CCT5, CCT6A, CCT7, CCT8, CCZ1B, CD2AP, CD320, CD44, CDC123, CDC20, CDC23, CDC27, CDC34, CDC37, CDC42, CDC42BPB, CDC42EP1, CDC73, CDCA8, CDH2, CDK1, CDK2, CDK4, CDK5RAP2, CDK5RAP3, CDK6, CDK9, CDKN1A, CDKN1C, CDKN2A, CDKN2AIP, CDKN3, CELF1, CEMIP2, CENPF, CEP131, CEP170, CEP290, CEP350, CERS2, CFAP36, CFL1, CHD3, CHD4, CHD5, CHD8, CHORDC1, CHP1, CHTOP, CKAP2, CKAP4, CKAP5, CKB, CLCN7, CLIC1, CLIC4, CLINT1, CLPTM1, CLPTM1L, CLTC, CLU, CLUH, CMAS, CMBL, CMIP, CMPK1, CMSS1, CMTR1, CNDP2, CNN3, CNOT1, CNP, COA3, COBL, COLGALT1, COPA, COPB1, COPB2, COPE, COPG1, COPS2, COPS3, COPS4, COPS5, COPS6, COPS7A, COPS8, COPZ1, CORO1B, CORO1C, COTL1, COX4I1, COX6C, CPD, CPNE1, CPNE3, CPNE8, CPS1, CPSF1, CPSF2, CPSF7, CPT1A, CRAT, CRIM1, CRTAP, CS, CSDE1, CSE1L, CSNK1A1, CSNK1D, CSNK1E, CSNK2A1, CSNK2A2, CSNK2B, CSRP1, CSRP2, CSTF2, CSTF2T, CSTF3, CTBP1, CTBP2, CTNNA1, CTNNB1, CTNNBL1, CTNND1, CTPS1, CTSA, CTTN, CUEDC1, CUEDC2, CUL1, CUL2, CUL3, CUL4A, CUL4B, CUL5, CXCR4, CYB5R1, CYB5R3, CYCS, CYFIP1, CYP1B1, CYP51A1, CYRIB, DAB2, DAG1, DAGLB, DARS1, DARS2, DCAF1, DCAF5, DCAF6, DCAF7, DCAF8, DCBLD1, DCD, DCPH1, DCTN1, DCTN2, DCTN4, DCUN1D1, DDB1, DDB2, DDI2, DDIT4, DDOST, DDX1, DDX17, DDX18, DDX19A, DDX21, DDX24, DDX39A, DDX39B, DDX3X, DDX42, DDX46, DDX5, DDX51, DDX56, DDX6, DEGS1, DEK, DENND2A, DGKD, DHCR24, DHCR7, DHFR, DHPS, DHRS1, DHRS7B, DHX15, DHX29, DHX30, DHX36, DHX8, DHX9, DIAPH1, DIMT1, DIP2B, DIS3, DKC1, DLG1, DNAAF5, DNAH7, DNAJA1, DNAJA2, DNAJB2, DNAJB6, DNAJC1, DNAJC10, DNAJC13, DNAJC21, DNM1, DNM2, DNMT1, DPM1, DPP3, DPY30, DPYSL2, DPYSL3, DRG1, DROSHA, DSG2, DSP, DSTN, DTL, DTX3L, DUSP12, DUT, DVL1, DYNC1H1, DYNC1I2, DYNC1LI2, DYNLL1, DYNLL2, DYNLRB1, ECD, ECE1, ECI1, ECPAS, EDC4, EDIL3, EEA1, EEF1A1, EEF1A2, EEF1B2, EEF1D, EEF1G, EEF2, EFR3A, EFTUD2, EGFR, EHD1, EHD2, EHD4, EHMT1, EIF1B, EIF2A, EIF2B1, EIF2B5, EIF2S1, EIF2S2, EIF2S3, EIF3A, EIF3B, EIF3C, EIF3CL, EIF3D, EIF3E, EIF3F, EIF3G, EIF3H, EIF3I, EIF3K, EIF3L, EIF3M, EIF4A1, EIF4A2, EIF4A3, EIF4E, EIF4G1, EIF4G2, EIF5A, EIF5B, EIF6, ELAC2, ELAVL1, ELL2, ELOB, ELOC, ELP1, ELP3, EMC1, EMC2, EMC3, EMC4, EMD, EML3, EML4, ENO1, EPB41, EPB41L1, EPB41L2, EPHA2, EPHA6, EPHA7, EPHB2, EPHB4, EPHX1, EPN1, EPN2, EPPK1, EPRS1, EPS15, EPS15L1, EPS8, ERBB2, ERBIN, ERGIC1, ERGIC2, ERGIC3, ERLIN1, ERLIN2, ERO1A, ESD, ESYT1, ESYT2, ETF1, EXOC2, EXOC3, EXOC4, EXOSC10, EXOSC4, EXOSC7, EXOSC9, EXTL3, EZR, FADS1, FADS2, FADS3, FAF1, FAF2, FAM120A, FAM162A, FAM234A, FANCD2, FANCI, FAR1, FARP2, FARSA, FARSB, FASN, FASTKD4, FAT1, FAT3, FBL, FBXL6, FBXO21, FBXO38, FBXO42, FDFT1, FDPS, FEN1, FERMT2, FGFR1, FHL2, FHL3, FIBP, FKBP11, FKBP4, FKBP8, FLII, FLNA, FLNB, FLNC, FLOT1, FLOT2, FLVCR1, FLYWCH2, FMR1, FPGS, FRAS1, FSCN1, FTH1, FUBP1, FUBP3, FUNDC2, FUS, FXR1, G3BP1, G3BP2, G6PD, GABARAP, GALNT1, GALNT2, GANAB, GAPDH, GAPVD1, GARS1, GART, GATAD2A, GATAD2B, GBE1, GBF1, GBP1, GBP2, GCC2, GCDH, GCHFR, GCLC, GCLM, GCN1, GDE1, GDI2, GEMIN4, GEMIN5, GET3, GFM1, GFPT1, GGA2, GIGYF2, GJA1, GLB1, GLG1, GLIPR1, GLIPR2, GLO1, GLS, GLUD1, GLUL, GLYR1, GMNN, GMPPB, GMPS, GNA11, GNA13, GNA14, GNAI1, GNAI2, GNAI3, GNAQ, GNAS, GNB1, GNB2, GNB4, GNE, GNG12, GNG5, GNL1, GNPNAT1, GOLGA2, GOLGA3, GOLPH3, GOT1, GOT2, GPAA1, GPC1, GPI, GPN1, GPRC5A, GPS1, GRHPR, GRN, GSK3A, GSK3B, GSPT1, GSPT2, GSR, GSTM2, GSTM3, GSTM5, GSTO1, GSTP1, GTF2I, GTF3C1, GTF3C3, GTF3C4, GTF3C5, GTPBP4, H1-2, H1-4, H1-5, H2AC20, H2AC21, H2AZ1, H2BC11, H2BC12, H2BC17, H2BC5, H3-3A, H3C1, H4C1, HACD3, HACL2, HADHA, HADHB, HARS1, HAT1, HBS1L, HCFC1, HDAC1, HDAC2, HDGF, HDLBP, HEATR1, HECTD1, HECTD3, HELLS, HERC1, HERC2, HERC4, HGS, HIBCH, HIF1A, HINT1, HIP1, HK1, HK2, HLA-A, HLA-B, HLA-C, HLTF, HM13, HMGB1, HMGB2, HMGCR, HMGCS1, HMGN5, HMOX1, HNRNPA0, HNRNPA1, HNRNPA2B1, HNRNPA3, HNRNPAB, HNRNPC, HNRNPD, HNRNPDL, HNRNPF, HNRNPH1, HNRNPK, HNRNPL, HNRNPLL, HNRNPM, HNRNPR, HNRNPU, HNRNPUL1, HP1BP3, HPCAL1, HPRT1, HRNR, HS6ST2, HSD17B12, HSD17B4, HSP90AA1, HSP90AB1, HSP90B1, HSPA1A, HSPA4, HSPA4L, HSPA5, HSPA8, HSPA9, HSPB1, HSPD1, HSPE1, HSPH1, HTATIP2, HTT, HUWE1, IARS1, IARS2, IDE, IDI1, IFRD1, IFT25, IGF1R, IGF2BP1, IGF2BP3, IGF2R, IGSF3, IKBKG, IL6ST, ILF2, ILF3, IMPA1, IMPA2, IMPDH1, IMPDH2, INCENP, INF2, INPPL1, INTS3, INTS7, INVS, IPO4, IPO5, IPO7, IPO8, IPO9, IQGAP1, IQGAP2, IRF2BP2, IRS2, ISG15, ISOC1, IST1, ITCH, ITGA11, ITGA3, ITGA5, ITGB1, ITM2B, ITM2C, ITPR3, ITPRID2, ITSN2, IVNS1ABP, JAG1, JAK1, JOSD1, JUP, KARS1, KCTD10, KCTD12, KCTD9, KDM1A, KDM2A, KDM3B, KHDRBS1, KHSRP, KIDINS220, KIF11, KIF14, KIF20A, KIF21A, KIF23, KIF2A, KIF2C, KIF4A, KIF5B, KIRREL1, KPNA1, KPNA2, KPNA6, KPNB1, KRAS, KRT1, KRT10, KRT13, KRT14, KRT15, KRT16, KRT17, KRT18, KRT2, KRT4, KRT5, KRT6A, KRT6B, KRT6C, KRT7, KRT72, KRT78, KRT8, KRT9, KTN1, KYAT3, KYNU, L1CAM, LAGE3, LAMP1, LAMTOR1, LANCL1, LAPTM4A, LARP1, LARP4, LARP4B, LARS1, LARS2, LAS1L, LBR, LCLAT1, LDAH, LDHA, LDHB, LDHC, LDLR, LDOC1, LEO1, LGALS1, LGR4, LIG1, LIG3, LIMA1, LIMCH1, LIMS1, LIN7C, LLGL1, LMAN1, LMAN2, LMF2, LMNA, LMNB1, LMNB2, LMO7, LPCAT1, LPL, LRBA, LRP1, LRP10, LRP12, LRP5, LRPPRC, LRRC40, LRRC41, LRRC59, LRRC71, LRRC8A, LRSAM1, LRWD1, LSM14B, LSS, LTA4H, LXN, LY6K, MACO1, MAGED2, MAGOH, MAGT1, MAIP1, MAP1B, MAP2K1, MAP2K2, MAP2K3, MAP4, MAP7D1, MAPK1, MAPRE1, MARCHF7, MARCKS, MARCKSL1, MARS1, MAT1A, MAT2A, MAT2B, MATR3, MBLAC2, MBOAT7, MCAM, MCL1, MCM2, MCM3, MCM4, MCM5, MCM6, MCM7, MCMBP, MCU, MDC1, MDFIC, MDH1, MDH2, MDN1, ME2, MED10, MED17, MED4, MET, METTL1, MFF, MFN1, MFN2, MGRN1, MGST1, MIB1, MID1, MIDEAS, MINDY1, MINDY2, MIPEP, MIS18BP1, MKI67, MKLN1, MLEC, MLLT11, MLST8, MMGT1, MMS19, MOGS, MORF4L1, MORF4L2, MOV10, MPG, MPZL1, MRE11, MRFAP1, MRI1, MRPL2, MRPS2, MRPS22, MRPS27, MRPS5, MRTO4, MSH2, MSH6, MSN, MT-ATP6, MT-CO2, MTA1, MTA2, MTCH1, MTCH2, MTDH, MTHFD1, MTHFD1L, MTOR, MTPAP, MTREX, MTRR, MTURN, MTX1, MYBBP1A, MYC, MYCBP2, MYG1, MYH10, MYH14, MYH9, MYL12B, MYL6, MYL9, MYO10, MYO1B, MYO1C, MYO1E, MYOF, NAA10, NAA15, NAA25, NAA50, NACA, NADK2, NADSYN1, NAE1, NAP1L1, NAP1L4, NAPA, NARS1, NASP, NAT10, NAV1, NCAPD2, NCAPD3, NCAPG, NCAPH, NCBP1, NCDN, NCEH1, NCF2, NCKAP1, NCKIPSD, NCLN, NCOA4, NCOR2, NDC1, NDE1, NDFIP1, NDFIP2, NDUFA13, NDUFA9, NDUFB6, NDUFS3, NECTIN2, NECTIN3, NEDD4, NEDD4L, NEDD8, NEK9, NELFB, NELFCD, NEMF, NEURL4, NFE2L1, NFIB, NFIC, NFXL1, NGLY1, NHERF1, NHERF2, NHSL3, NIBAN2, NIPSNAP1, NIPSNAP2, NISCH, NIT2, NLN, NMD3, NME1, NME2, NME3, NMNAT1, NMT1, NNT, NOAZFP, NOB1, NOC2L, NOC3L, NOL11, NOL6, NOLC1, NOMO2, NOMO3, NONO, NOP2, NOP56, NOP58, NOP9, NOTCH2, NOTCH3, NPC1, NPEPPS, NPLOC4, NPM1, NPR3, NQO1, NR3C1, NRAS, NRDC, NRP1, NSF, NSFL1C, NSUN2, NT5C3A, NUCLEOLIN, NUDC, NUDT21, NUDT5, NUF2, NUMA1, NUP107, NUP133, NUP153, NUP155, NUP160, NUP188, NUP205, NUP210, NUP214, NUP37, NUP50, NUP85, NUP88, NUP93, NUP98, NUSAP1, NXF1, OAT, OBSL1, ODF2L, OFD1, OGA, OGDH, OGDHL, OGFOD1, OGT, OLA1, OPTN, OSBP, OSBPL10, OSBPL9, OSMR, OTUB1, OTUD4, OTUD5, OTUD6B, OTULIN, OXA1L, OXCT1, OXSR1, P3H1, P4HB, PA2G4, PABPC1, PABPC4, PABPN1, PACSIN3, PAFAH1B1, PAFAH1B3, PAICS, PAIP1, PAK2, PALLD, PALM2AKAP2, PAM, PANK2, PAPSS1, PAPSS2, PARK7, PARP1, PARP14, PARP4, PARVA, PARVB, PATJ, PCBP1, PCBP2, PCID2, PCLAF, PCM1, PCNA, PCYT1A, PDCD11, PDCD4, PDCD5, PDCD6, PDCD6IP, PDE12, PDE3A, PDE4D, PDHA1, PDIA3, PDIA4, PDIA6, PDLIM5, PDLIM7, PDS5A, PDS5B, PDXDC1, PDXK, PEBP1, PEG10, PEPD, PES1, PEX19, PEX5, PFAS, PFKL, PFKM, PFKP, PFN1, PFN2, PGAM1, PGAM5, PGD, PGK1, PGM1, PGM2, PGRMC1, PGRMC2, PHACTR4, PHB1, PHB2, PHGDH, PHLDB1, PI4K2A, PI4KB, PIBF1, PICALM, PIEZO1, PIEZO2, PIGK, PIGT, PIK3R4, PIP5K1A, PIP5K1C, PITPNA, PITPNB, PJA1, PJA2, PKM, PKN1, PKN2, PKN3, PKP4, PLA2G4A, PLAA, PLCB3, PLCD3, PLCG1, PLD3, PLEC, PLEKHA1, PLEKHA5, PLIN3, PLK1, PLOD1, PLOD2, PLOD3, PLS3, PLXNB2, PMEPA1, PML, PMPCA, PMPCB, PMVK, PNMA1, PNP, PODXL, POLA1, POLA2, POLD1, POLD2, POLR1A, POLR1B, POLR1E, POLR2A, POLR2B, POLR3C, POLRMT, POM121, POM121C, POP1, POR, PPA1, PPA2, PPAN, PPAT, PPCS, PPFIA1, PPFIBP1, PPIA, PPIB, PPIC, PPID, PPIL1, PPL, PPM1G, PPME1, PPP1CA, PPP1CB, PPP1CC, PPP1R12A, PPP1R13L, PPP2CA, PPP2CB, PPP2R1A, PPP2R2A, PPP3CA, PPP3CB, PPP4R3A, PPP4R3B, PPP5C, PPP6C, PPP6R3, PRAMEF2, PRDX1, PRDX2, PRDX3, PRDX6, PREB, PRIM1, PRKAA1, PRKACA, PRKACB, PRKAR1A, PRKAR2A, PRKCA, PRKCD, PRKCSH, PRKDC, PRMT1, PRMT5, PRPF19, PRPF4, PRPF6, PRPF8, PRPS1, PRPS2, PRPSAP1, PRPSAP2, PRR11, PRRC2A, PRRC2B, PRRC2C, PRSS21, PSAT1, PSIP1, PSMA1, PSMA2, PSMA3, PSMA4, PSMA5, PSMA6, PSMA7, PSMB1, PSMB2, PSMB3, PSMB4, PSMB5, PSMB6, PSMC1, PSMC2, PSMC3, PSMC4, PSMC5, PSMC6, PSMD1, PSMD11, PSMD12, PSMD13, PSMD14, PSMD2, PSMD3, PSMD4, PSMD5, PSMD6, PSMD7, PSMD8, PSME2, PSME3, PSMG2, PTBP1, PTCD3, PTGES, PTGES2, PTGFRN, PTGR1, PTK7, PTMA, PTMS, PTOV1, PTP4A1, PTPA, PTPN1, PTPN11, PTPN14, PTPN23, PTPRF, PTPRK, PTRH2, PUF60, PUS7, PWP2, PYGB, PYGL, QARS1, QNG1, QRICH1, RAB10, RAB11A, RAB11B, RAB12, RAB13, RAB14, RAB1A, RAB1B, RAB29, RAB2A, RAB2B, RAB32, RAB35, RAB3GAP1, RAB3GAP2, RAB4A, RAB5A, RAB5B, RAB5C, RAB6A, RAB7A, RAB8A, RAB8B, RABEP2, RABGEF1, RABGGTB, RAC1, RACGAP1, RACK1, RAD18, RAD21, RAD23A, RAD23B, RAD50, RAE1, RAI14, RALA, RALB, RAN, RANBP2, RANBP3, RANBP6, RANGAP1, RAP1A, RAP1B, RAP1GDS1, RAP2B, RARS1, RBBP4, RBBP7, RBCK1, RBM14, RBM39, RBMS1, RCC1, RCC2, RDH10, RDH11, RDX, RECQL, REEP4, REEP5, RFC1, RFC2, RFC3, RFC4, RFC5, RFWD3, RHEB, RHOA, RHOB, RHOBTB3, RHOD, RHOG, RHOT1, RHOT2, RIC8A, RING1, RIOK3, RLIM, RNF111, RNF114, RNF149, RNF166, RNF167, RNF168, RNF19A, RNF19B, RNF2, RNF20, RNF213, RNF216, RNF220, RNF25, RNF31, RNF40, RNGTT, RNH1, RNPEP, ROBO1, ROCK1, ROCK2, ROS1, RPA1, RPA2, RPL10, RPL10A, RPL11, RPL12, RPL13, RPL13A, RPL14, RPL15, RPL17, RPL18, RPL18A, RPL19, RPL21, RPL22, RPL23, RPL23A, RPL24, RPL26, RPL27, RPL27A, RPL28, RPL29, RPL3, RPL30, RPL31, RPL32, RPL34, RPL35A, RPL36, RPL37A, RPL38, RPL4, RPL5, RPL6, RPL7, RPL7A, RPL8, RPL9, RPLP0, RPLP2, RPN1, RPN2, RPRD2, RPS10, RPS11, RPS12, RPS13, RPS14, RPS15, RPS15A, RPS16, RPS17, RPS18, RPS19, RPS2, RPS20, RPS23, RPS24, RPS25, RPS26, RPS27, RPS27A, RPS27L, RPS3, RPS3A, RPS4X, RPS5, RPS6, RPS6KA3, RPS6KA4, RPS7, RPS8, RPS9, RPSA, RPTOR, RRBP1, RRM1, RRM2, RRP12, RSL1D1, RSU1, RTCB, RTL8C, RTN4, RTRAF, RUVBL1, RUVBL2, S100A10, S100A11, S100A2, S100A4, S100A6, SACK1D, SACM1L, SACS, SAE1, SAMHD1, SAP30BP, SAR1A, SARNP, SARS1, SART1, SART3, SBDS, SCAF1, SCAF11, SCAMP1, SCAMP3, SCCPDH, SCD, SCO2, SCP2, SCRIB, SCYL2, SDAD1, SDCBP, SDHA, SEC11A, SEC13, SEC16A, SEC22B, SEC23A, SEC23B, SEC24A, SEC24C, SEC31A, SEC61A1, SEC61B, SEC63, SEH1L, SELENBP1, SEPTIN10, SEPTIN11, SEPTIN2, SEPTIN6, SEPTIN7, SEPTIN9, SERBP1, SERPINB5, SERPINB6, SERPINH1, SET, SETD1B, SETDB1, SETX, SF1, SF3A1, SF3A2, SF3B1, SF3B2, SF3B3, SF3B4, SF3B6, SFN, SFPQ, SFXN1, SFXN3, SGTA, SH3BP4, SH3BP5, SH3D19, SH3GL1, SHMT1, SHMT2, SHOC2, SIN3A, SIRT1, SKIC3, SKIC8, SKP1, SKP2, SLC12A2, SLC12A4, SLC12A6, SLC12A7, SLC15A4, SLC16A1, SLC16A3, SLC19A1, SLC1A5, SLC20A1, SLC25A1, SLC25A10, SLC25A13, SLC25A18, SLC25A3, SLC25A4, SLC25A46, SLC25A5, SLC25A6, SLC27A4, SLC2A1, SLC30A1, SLC35F6, SLC38A1, SLC38A2, SLC38A5, SLC39A10, SLC39A14, SLC3A2, SLC43A3, SLC4A1AP, SLC4A2, SLC4A7, SLC6A6, SLC7A11, SLC7A5, SLITRK5, SLX4, SMAD2, SMAP1, SMARCA2, SMARCA4, SMARCA5, SMARCC1, SMARCD1, SMARCE1, SMC1A, SMC2, SMC3, SMC4, SMCHD1, SMG1, SMIM12, SMPD4, SMS, SMU1, SNAP23, SND1, SNF8, SNRNP200, SNRPA1, SNRPD1, SNRPD2, SNRPD3, SNRPE, SNTB2, SNW1, SNX17, SNX2, SNX27, SOD1, SP100, SPAG1, SPAG9, SPART, SPCS1, SPCS2, SPCS3, SPDL1, SPECC1, SPHK1, SPRTN, SPTAN1, SPTBN1, SPTBN2, SPTBN4, SPTLC1, SQLE, SQOR, SQSTM1, SREBF1, SRI, SRM, SRP14, SRP54, SRP68, SRP72, SRPK1, SRPRA, SRPRB, SRRM1, SRRM2, SRSF2, SRSF3, SRXN1, SSB, SSR3, SSR4, SSRP1, SSU72, ST13, STAG2, STAM, STAM2, STAMBP, STAT1, STAT3, STAU1, STAU2, STEAP3, STIP1, STMN1, STOM, STRAP, STT3A, STT3B, STX12, STX4, STX6, STX7, STX8, STXBP1, STXBP3, SUB1, SUMO1, SUMO2, SUMO3, SUN2, SUPT16H, SUPT5H, SURF4, SUZ12, SYNCRIP, SYNJ2, SYNPO, TACC1, TAF9, TAGLN2, TALDO1, TAPBP, TARBP1, TARDBP, TARS1, TARS2, TAX1BP1, TBC1D10A, TBC1D15, TBC1D4, TBCA, TBCB, TBCD, TBL1XR1, TBL2, TBP, TCAF1, TCEA1, TCEAL4, TCEAL9, TCERG1, TCOF1, TCP1, TDP2, TECR, TERF2IP, TES, TEX10, TFB2M, TFRC, TGM2, TGOLN2, THEM6, THOC1, THOC2, THOC6, THOP1, THRAP3, TIMM44, TIMM50, TIPRL, TKT, TLE3, TLK1, TLN1, TM9SF1, TM9SF2, TM9SF3, TM9SF4, TMCO1, TMED10, TMED2, TMED9, TMEM106B, TMEM109, TMEM132A, TMEM165, TMEM201, TMEM209, TMEM237, TMEM245, TMEM33, TMEM43, TMEM59, TMOD3, TMPO, TMTC3, TMUB1, TMX1, TNFAIP1, TNFAIP2, TNFAIP3, TNFRSF10B, TNFRSF10D, TNIP1, TNK2, TNKS, TNKS2, TNPO1, TNPO3, TNS4, TOE1, TOLLIP, TOM1, TOM1L1, TOM1L2, TOMM70, TOP1, TOP2A, TOPORS, TOR1AIP1, TP53I3, TPBG, TPD52, TPD52L2, TPI1, TPM1, TPM2, TPM3, TPM4, TPP2, TPR, TPT1, TPX2, TRAF4, TRAFD1, TRAP1, TRAPPC12, TRIM16, TRIM25, TRIM28, TRIM32, TRIM33, TRIM44, TRIO, TRIP12, TRIP13, TRIP6, TRMT1, TRMT112, TRPC4AP, TRRAP, TSFM, TSG101, TSLIG3A, TSN, TSR1, TTC27, TTC38, TTF2, TTI1, TTLL12, TTYH3, TUBA1A, TUBA4A, TUBB, TUBB2A, TUBB3, TUBB4B, TUBB6, TUBG1, TUBGCP2, TUBGCP3, TUFM, TWF1, TWF2, TXLNA, TXN, TXNL1, TXNRD1, TYMS, UAP1, UBA1, UBA2, UBA6, UBAC1, UBAC2, UBAP1, UBAP2, UBAP2L, UBB, UBE2A, UBE2B, UBE2C, UBE2D1, UBE2D2, UBE2D3, UBE2D4, UBE2E1, UBE2E2, UBE2E3, UBE2G1, UBE2G2, UBE2H, UBE2I, UBE2J1, UBE2J2, UBE2K, UBE2L3, UBE2M, UBE2N, UBE2O, UBE2R2, UBE2S, UBE2T, UBE2V1, UBE2Z, UBE3A, UBE3C, UBE4B, UBFD1, UBL7, UBLCP1, UBQLN1, UBQLN2, UBQLN4, UBR3, UBR4, UBR5, UBXN1, UBXN4, UBXN6, UBXN7, UCHL3, UCHL5, UCK2, UCKL1, UFC1, UFD1, UGDH, UGGT1, UHRF1, UIMC1, UNC13D, UNC45A, UPF1, UQCRC1, UQCRC2, UQCRQ, USO1, USP1, USP10, USP11, USP13, USP14, USP15, USP19, USP24, USP25, USP37, USP39, USP47, USP48, USP5, USP6NL, USP7, USP9X, UTP20, UTP4, UTRN, VAC14, VAMP3, VAMP7, VANGL1, VAPA, VAPB, VARS1, VASN, VAT1, VAV2, VCL, VCP, VCPIP1, VDAC1, VDAC2, VDAC3, VIM, VPS18, VPS26A, VPS29, VPS33A, VPS35, VPS45, VPS51, VTA1, VTI1B, WAC, WARS1, WASHC4, WBP2, WDR1, WDR12, WDR18, WDR3, WDR36, WDR4, WDR44, WDR45, WDR5, WDR6, WDR70, WDR74, WDR82, WIZ, WLS, WRAP53, WRNIP1, XPC, XPNPEP1, XPO1, XPO5, XPO6, XPOT, XRCC5, XRCC6, XRN2, YAP1, YARS1, YARS2, YBX1, YBX3, YIPF3, YIPF5, YIPF6, YKT6, YTHDC2, YTHDF2, YTHDF3, YWHAB, YWHAE, YWHAG, YWHAH, YWHAQ, YWHAZ, ZC3H14, ZC3H15, ZC3H7A, ZC3HAV1, ZC3HC1, ZDHHC20, ZDHHC5, ZEB1, ZFAND2B, ZFR, ZFYVE16, ZMPSTE24, ZNF207, ZNF598, ZNF622, ZNF644, ZNRD2, ZNRF2, ZWINT, ZYX, ZZZ3
Column: pbio.3001501.s008.xlsx-Table_3-Unnamed_4
Caption: samples over the corresponding control pulldown samples were considered real hits (S3F Fig and **S2 Data**)  Proteomics data in this study; this includes numerical values for Fig 6B and 6F.(XLSX)  Click here for additional data file

Paper: PMC9278747
